Paper: PMC3766266 (part 62 of 105)
Gene lists read by software from the paper's tables and supplementary files (Rummagene). Names were converted to human gene symbols, whatever the organism studied; row order is not kept.

Column: 1476-4598-12-70-S6.xlsx-c2_all_v3_1_symbols_7ARACNE_FAe-Unnamed_154
Genes (682): AAGAB, ABCF2, ACAA1, ACAD9, ACADL, ACLY, ACOT9, ACVR1B, ADAM12, ADAMTS9, ADAMTSL2, AGO1, AKAP12, AKNA, AKR1B1, AKR1C1, ALDH1A3, ALDOC, AMY1A, ANAPC11, ANKH, ANKRD17, ANKRD40, ANXA1, ANXA11, AP3B2, AP4S1, APLP1, APP, APRT, AQP9, ARHGAP15, ARHGAP24, ARHGAP32, ARHGEF15, ARHGEF28, ARHGEF3, ARMCX1, ARNT, ARPC5, ARSI, ASPRV1, ASS1, ATM, ATP10D, ATP6V0C, ATP6V0E1, ATRX, AURKA, AUTS2, B2M, B3GALNT2, B3GALT1, BAALC, BACC1, BACE2, BANF1, BASP1, BAZ1A, BBLN, BDH1, BIN3, BLM, BLMH, BPNT2, BRCA1, BRF1, BRMS1, BRSK2, BTG1, BTG2, C11orf68, C16orf54, C3AR1, C5orf24, C6orf120, C7orf57, CA13, CA2, CACTIN, CALU, CAPN5, CASZ1, CAV2, CBLN4, CCDC32, CCL14, CCL16, CCL27, CCL3L3, CCND1, CCND2, CCT6A, CCT7, CD151, CD24, CD244, CD2AP, CD34, CD48, CD53, CD82, CDC27, CDC42BPA, CDC42EP3, CDCA7L, CDH16, CDK1, CDK11A, CDK2, CDK5RAP2, CDKN1A, CDO1, CELA1, CENPW, CER1, CFAP210, CFB, CGNL1, CHCHD4, CHFR, CHL1, CHRNA3, CHRNG, CISD2, CKAP5, CLCF1, CLDN1, CLIC2, CLIC4, CLIP3, COL14A1, COL6A1, COPZ1, COQ7, CPM, CPNE9, CR2, CRY1, CSGALNACT1, CSGALNACT2, CSTB, CTC1, CUL7, CX3CR1, CXCL12, CXCL6, CXCL8, CXCR5, CYBB, CYP19A1, CYP26A1, CYP2C19, CYP2F1, DBP, DBT, DCAF8, DDHD2, DDR1, DEFB103B, DEFB132, DGKB, DHX8, DIPK1A, DLGAP5, DMC1, DMPK, DNAJA1, DNAJC1, DNHD1, DNM1, DOCK6, DPP3, DRC4, DRD1, DROSHA, DSG3, DUSP1, DUSP23, DUSP4, DYNC1I2, EFCAB11, EGR1, EID1, EIF4G1, ELAPOR1, ELF3, ELL2, ELMO3, EMC9, ENO1, ENO2, EPB41L4B, ERI2, ESPL1, EXOC5, F8A1, FABP5, FAM3C, FANCA, FANCG, FAT1, FAXC, FBXL4, FBXL5, FBXO21, FBXO42, FERMT2, FGF3, FGFR3, FKBP11, FKBP5, FLI1, FLT3LG, FNDC3B, FOXN3, FTL, FUNDC1, FXYD6, GABRG3, GALR2, GATA1, GATA3, GBGT1, GEM, GGCT, GGH, GIMAP6, GNA11, GNG11, GOSR1, GPHN, GPM6B, GPR107, GPR137B, GPR27, GPR88, GPX1, GRAMD4, GRAP, GRHL2, GRIN3B, GRINA, GRM6, GZF1, H2AC18, H2AJ, H2AX, H2BC21, HAGH, HAL, HAMP, HAUS6, HBE1, HBS1L, HCK, HCLS1, HERPUD1, HES2, HIF1A, HIP1, HIRA, HK2, HLA-DMA, HMOX1, HNF4G, HNRNPM, HOXB6, HOXC10, HOXC11, HOXD1, HP, HPGD, HPN, HSP90AB1, HTR2A, HTT, HUS1, HVCN1, ID2, IDH2, IFT74, IGFBP3, IGFBP4, IGL, IGSF1, IL1R1, IL1RAP, IL24, INPPL1, ISCU, ISG20, ITGA5, ITGAE, ITGAL, ITGAM, ITGB8, ITPRIPL2, JCHAIN, KANSL2, KCNG1, KCNJ5, KCNK1, KCTD2, KDELR1, KDELR3, KDM4B, KDR, KHSRP, KIF15, KIF18A, KIF2C, KLRG1, KMO, KPNA4, KRR1, KRT75, KRTCAP3, L3MBTL3, LAMB3, LAMC1, LAMP3, LANCL2, LARGE1, LARP6, LARS1, LDOC1, LEMD3, LIFR, LIG4, LIPC, LIX1L, LMO4, LMOD1, LONP2, LPCAT1, LPP, LRP4, LTF, LYPLAL1, MAFA, MAFF, MAFG, MAGEC2, MAGED1, MALL, MAP2K7, MAP4, MAPK1, MAPK8, MAPRE1, MARCHF5, MARCKS, MBD1, MBIP, MCM2, MCM7, MCTP1, MDK, MED23, MEF2D, METAP1, METTL15, MGA, MINDY2, MIS18BP1, MMP12, MMP15, MMP23B, MPI, MPO, MPP3, MRPL11, MRPL17, MRPL9, MSANTD1, MSH6, MSRB3, MT1X, MTHFD2, MVP, MYB, MYH8, MYL9, MYO1D, MYO6, NAA35, NACAD, NAGPA, NCAPG, NCAPH2, NCF2, NCKAP1, NDC80, NDUFAF1, NDUFAF4, NDUFB8, NDUFS1, NDUFS4, NDUFV1, NEFH, NEIL3, NEK4, NFIB, NFKB2, NKAIN1, NLGN4X, NNT, NOP58, NPS, NPTX2, NR4A2, NRAS, NRCAM, NREP, NSMCE4A, NTHL1, NUAK1, NUDT3, NUMA1, NUP155, NUP210, OGT, OMD, OR4L1, OR4N4, OR5D16, PACSIN2, PAG1, PALLD, PANK4, PARP1, PC, PCDH10, PCDH20, PCDH9, PCOLCE, PDE2A, PDE9A, PDLIM5, PEA15, PEX12, PGM1, PHF19, PHLDA3, PHOSPHO2, PI3, PIGP, PIK3R1, PITX3, PKP3, PLA2G2A, PLA2G2E, PLAAT3, PLAUR, PLBD1, PLD1, PLEKHA2, PLIN2, PLPBP, PLPP3, PLPPR5, PNN, POLG, POLR1E, POLR3G, POP7, PPCDC, PPL, PPM1F, PPOX, PPP1R3C, PROX1, PRR15L, PRR4, PSG7, PSME4, PSMG4, PSPH, PTEN, PTGIS, PTGS1, PTP4A3, PYGM, R3HDM1, RAB22A, RAB31, RAB3A, RAB3GAP2, RAB5A, RAB6A, RACGAP1, RAD21, RAD51C, RALGAPA1, RALGDS, RALY, RANBP1, RAPGEFL1, RARS1, RASA1, RASA4, RBBP6, RBFOX1, REXO2, RFLNB, RGS2, RMND5B, RND1, RNF10, RNF170, RNF2, RPA3, RPL10, RPL23, RPL27A, RPL37, RPL6, RPL7, RPS6KA5, RUFY3, RUNDC3A, RUNX1T1, RYR2, S100A13, S100A4, S100P, SAC3D1, SAMD4A, SATB1, SCD, SCG5, SCGB1A1, SCYL3, SDC3, SEC61B, SELE, SEMA4C, SEMA6D, SENP1, SERF2, SERPINA6, SERPINF2, SERPINI1, SESN3, SETD5, SFN, SFRP1, SFXN3, SGK1, SGSH, SH2B3, SIRPA, SIVA1, SKIC8, SLAIN2, SLC1A4, SLC25A19, SLC27A3, SLC31A2, SLC35B2, SLC35G2, SLC38A7, SLC39A2, SLC6A1, SLC6A2, SLC7A1, SLC9A2, SLCO5A1, SMAD3, SMIM24, SMPDL3A, SNRNP40, SOAT1, SOCS1, SON, SPDL1, SPOCK2, SPPL2A, SPRYD7, SPSB3, SRGAP1, SRM, SRP54, SRSF3, SRSF4, SRSF7, SSTR5, ST13, ST8SIA4, STAB1, STAMBPL1, STMP1, STON2, STX1A, STXBP3, SUCLG1, SUSD3, SYNCRIP, TAF1B, TAF5, TARP, TBL1XR1, TBXA2R, TCF7L1, TCIM, TDRP, TENT5A, TEX12, TEX14, TFAP2A, TFAP2B, TFIP11, TGFBR2, THEMIS2, THOP1, TIMM10B, TKT, TLE2, TLE5, TM4SF4, TMC8, TMED5, TMEM106C, TMEM45A, TMEM50A, TMX4, TNFSF9, TNPO2, TOX3, TP53, TP53I3, TPM2, TRAPPC6A, TRIB1, TRIM22, TRIM29, TRIM33, TRIM69, TRMT1L, TSC1, TSKU, TUBA3C, TUBB2B, TUT4, TXLNB, UACA, UBE2B, UBE2V2, UBE2W, UPP1, USP1, USP3, UTP3, VAV3, VGLL4, VIM, VKORC1L1, VSX2, VTCN1, WDHD1, WDR45, WNT3, YAP1, YPEL5, YTHDF1, YWHAG, YWHAQ, YY1AP1, ZBTB48, ZCCHC2, ZFTRAF1, ZFYVE16, ZIC1, ZMYM4, ZNF277, ZNF280D, ZNF319, ZNF347, ZNF358, ZNF429, ZSWIM6

Column: 1476-4598-12-70-S6.xlsx-c2_all_v3_1_symbols_7ARACNE_FAe-Unnamed_155
Genes (675): ABAT, ABCA4, ABCC5, ABCD3, ABHD3, ACAA2, ACACA, ACD, ACSM5, ACTA2, ACTL8, ACVR1, ADAMTS1, ADCY9, ADGRF3, ADISSP, ADRB3, AGER, AGPAT5, AGR3, AGXT, AKAP8, AKR1B10, ALAD, ALG5, ANPEP, ANXA11, ANXA3, AOAH, APOC4, APOE, APOLD1, ARFGAP2, ARHGAP1, ARHGAP45, ARHGDIG, ARHGEF10L, ARHGEF3, ARID5A, ARL2BP, ARPC2, ART5, ARVCF, ASF1B, ASZ1, ATP1B1, ATP6V1C1, ATP7A, AUH, B3GALNT1, B4GALT1, BARX1, BCAT1, BCCIP, BCL2L11, BCL2L13, BCL2L15, BCOR, BDNF, BIRC5, BNC1, BRD2, BRMS1, BTBD3, BTG2, BTLA, BUB1, BUB3, C1QTNF6, C6orf141, C7orf57, CA5B, CANT1, CASK, CASP4, CAT, CBFB, CCDC69, CCDC77, CCDC81, CCL16, CCL19, CCL8, CCN1, CCNG2, CCR9, CD300LF, CD3E, CD55, CDC14A, CDC42, CDH1, CDK2, CDKN1C, CDON, CELA2A, CENPF, CENPN, CFDP1, CHD9, CHMP4B, CHST4, CIMIP2B, CKS2, CLCN4, CLIP4, CLK3, CLK4, CLPTM1, CLSTN2, CNOT4, CNOT9, COBL, COL13A1, COL4A1, COL4A2, COL4A5, COPB2, CPA3, CPSF7, CREB1, CRY1, CSTA, CTSD, CYP1B1, CYP2J2, DCDC2, DDX17, DDX23, DDX39A, DENND3, DES, DGKA, DGKG, DIABLO, DIO2, DIP2B, DLC1, DLEU7, DNAAF2, DNAJC19, DPYSL2, DRD2, DUSP6, DYNC1I1, DYSF, EBP, ECI2, ECM2, EDAR, EEF1E1, EFHD1, EHBP1L1, EHD1, EIF1B, EIF5A, ELP2, EMCN, EML2, ENC1, ENOPH1, ENPP4, EPHB3, EPX, ERBB2, ERCC6L, ERO1A, ERP29, ESF1, ETFDH, ETV5, EXOC4, EXOSC7, EZH2, FABP1, FADD, FAM107B, FAM177A1, FAM76A, FARSA, FBL, FBXL14, FBXO21, FBXO7, FCAR, FCRL3, FGF7, FGFR1, FIRRM, FKBP15, FKBP1A, FLII, FMN1, FOSB, FOXD4L4, FRMD6, FST, FUCA1, FUNDC1, FYRD1, FZD10, GABBR1, GABBR2, GALC, GASK1B, GATA6, GATD3, GBA3, GDF11, GDF3, GFPT2, GGCT, GIMAP1, GINS2, GLDC, GLYR1, GMFB, GMNN, GNA12, GNAS, GNAZ, GOLGA8H, GP9, GPN3, GPX3, GPX4, GRK3, GRM3, GRM7, GRN, GSN, GSPT1, GSTM3, GTF2H4, GTPBP4, GUCY1A1, GZMA, H1-2, H2AC20, H2AX, H4C14, HADHA, HAL, HAUS5, HBG2, HDAC9, HEATR9, HERC1, HES6, HFE, HHEX, HIF3A, HLA-DRB1, HMG20B, HMGCS1, HNMT, HNRNPA1, HNRNPD, HNRNPM, HOMER1, HOPX, HSP90AB1, HSPH1, HTR2C, IDH2, IDH3G, IER2, IFFO1, IFI35, IGF2BP3, IGFBP3, IGFBP5, IGLL1, IKBKG, IL18R1, IL24, IL31RA, IL33, IL6, IMPACT, INTS6, IPPK, IRAG2, IRAK1, IRS2, ISG15, ITCH, ITGA6, IZUMO4, JAK2, KANK1, KAT6A, KCNJ16, KCNJ4, KCNK2, KDM2B, KDM6A, KIAA0319L, KIF20A, KIF23, KIF3B, KIN, KLF11, KLHDC3, KLHL5, KLRF1, KLRK1, KRCC1, KRR1, KRT7, KYNU, L1CAM, LAMA3, LBR, LCK, LCP1, LEP, LGALS3, LGR4, LIG4, LIMCH1, LIMK1, LIN28A, LIPG, LITAF, LPCAT1, LPP, LRP11, LRRC23, LSAMP, LSM2, LSP1, LYPD1, LYPD3, LYPLA1, LYST, LZTS2, MAF, MAFB, MAL, MANBA, MAOA, MAP1A, MAP3K11, MAP3K8, MAPK1, MAPKAPK2, MAS1, MATR3, MC1R, MCM3, MCM6, MCTP2, ME3, MED13L, MED17, METTL23, MFSD2A, MGLL, MICAL1, MID1, MIEF1, MINDY1, MKI67, MMP28, MMP9, MOB3A, MPC1, MPHOSPH6, MPZ, MRM2, MT1HL1, MT1X, MTARC1, MTMR3, MYBPC1, NAALAD2, NACC2, NAP1L1, NASP, NBPF11, NCOA2, NDRG1, NDRG2, NDUFB8, NEDD4L, NFAT5, NFATC1, NFATC3, NFYB, NHS, NID2, NLRC5, NLRP1, NME4, NMT1, NNT, NOL8, NOP56, NPM3, NPTXR, NR2F2, NSL1, NSMAF, NTF3, NUP133, NUP88, OARD1, OBSL1, OCIAD1, OR10A7, OR2Z1, OR4K1, OTOP2, OTUB1, PAIP2B, PAPSS2, PBX3, PCBP4, PCM1, PDGFC, PDIA3, PDLIM5, PDS5B, PEG3, PELI1, PES1, PF4, PGAP1, PGLYRP1, PGR, PHC2, PHF8, PHKA2, PHOX2B, PICALM, PIK3IP1, PILRB, PIP5K1A, PITPNA, PJA1, PLA2G10, PLA2G3, PLAAT2, PLAC8, PLAT, PLCL1, PLCXD2, PLEKHF1, PLK1, PLOD2, PMEPA1, PMM1, PMS1, POMGNT1, PPFIA1, PPIE, PPIG, PPP2R5E, PPY, PRAG1, PRELID1, PRKAR2B, PRPS1, PRPS1L1, PRSS2, PSMC3, PSMD10, PTHLH, PTPRF, PXK, PYCR1, QKI, RAB1A, RAB2A, RAB42, RAB5A, RAB5B, RAB5IF, RAD9A, RAI14, RAN, RAP1A, RASL11B, RBM8A, RBPMS, RDX, REN, RFFL, RFNG, RGS2, RIT1, RNASEH1, RNF5, RPL28, RPL7, RPS10, RPS15A, RPS20, RSRC1, RSRC2, RSRP1, RTN1, RTN4R, RUBCN, RUBCNL, RUFY3, RUNX1, RXRB, SARS2, SCD, SCLY, SCN1B, SCN3B, SDCBP, SDF2L1, SEC61A2, SEMA6A, SEMA6D, SEPHS2, SEPTIN11, SERBP1, SERPINB2, SERPINE2, SERPINF1, SFPQ, SH2D3C, SH3BGRL, SH3GLB1, SHKBP1, SHMT2, SIGIRR, SLAMF8, SLBP, SLC10A2, SLC10A3, SLC12A2, SLC23A2, SLC25A6, SLC27A6, SLC2A8, SLC35G2, SLC39A6, SLC40A1, SLC6A3, SLC9A2, SLFN5, SLIT2, SMAP1, SMARCB1, SMC1A, SMIM15, SNAPC1, SNRPE, SOX12, SOX17, SPECC1, SPP1, SRSF3, SRSF6, SSX2IP, ST3GAL6, STAB1, STAC, STAT4, STAT5B, STEAP3, STIL, STK11IP, STK17B, STK24, STMN4, STX6, STXBP1, SUCLG1, SUMO2, SUV39H1, SYBU, SYNCRIP, SYNE1, SYNM, SYT11, SYT9, TACR3, TAF1B, TAF6, TAF9, TALDO1, TASOR2, TAX1BP1, TBCEL, TBL3, TBP, TCF12, TCF3, TEAD2, TECR, TESC, TFAP2E, TFF1, TFF3, TFPI, TFRC, TGFB2, TGM2, TLE5, TLR2, TLX3, TMCO2, TMEM160, TMEM70, TMEM94, TNC, TNFAIP2, TNFRSF11B, TNNI3, TNPO1, TOMM70, TOR1A, TRAT1, TRH, TRIP10, TRPT1, TSC22D3, TSLIG3A, TSLP, TSPAN3, TSPOAP1, TSPYL1, TSPYL2, TTYH1, TUBA3D, TUBB, TUBG1, TUG1, TXNDC17, TXNRD1, TYW1, UBE2D1, UBE2Q2, UBL4A, UBQLN2, UPF1, UQCRC1, URB2, UTRN, VGLL1, VOPP1, VPS37C, VPS41, WASHC2C, WBP2NL, WEE1, WNT7A, XBP1, XIAP, XPC, XRRA1, YES1, ZC3H15, ZCCHC10, ZEB2, ZFHX4, ZFP36L1, ZFR2, ZKSCAN8, ZNF124, ZNF138, ZNF219, ZNF550, ZNF574, ZNF623, ZNF638, ZNF878, ZYX

Column: 1476-4598-12-70-S6.xlsx-c2_all_v3_1_symbols_7ARACNE_FAe-Unnamed_156
Genes (672): ABAT, ABCA6, ABCC3, ACADL, ACADSB, ACKR3, ACP3, ACSL3, ACTA2, ACTB, ACTN2, ACTR2, ACVRL1, ADCY10, ADORA2B, ADSS2, AFTPH, AGO4, AGPAT1, AGT, AHSG, AK1, AK2, AKAP1, AKAP10, ALDH18A1, ALDH1B1, ALDH4A1, ALDOC, ALPL, ANGPTL1, ANKRD6, ANP32E, ANXA6, AP1M1, AP2S1, APOC1, APOD, ARFGEF1, ARHGAP11A, ARHGAP25, ARHGEF17, ARID1B, ASCC1, ASL, ATG9A, ATP2C1, B3GALNT2, BARD1, BBIP1, BCCIP, BCL3, BEND3, BGN, BICC1, BICD1, BIRC2, BLVRB, BSCL2, BST1, BUD31, C14orf119, C15orf61, C1RL, C1orf174, C21orf91, C3orf70, C6orf89, C9, CALCOCO2, CALML5, CAND2, CAPN2, CAPNS1, CAPRIN1, CARD9, CBLB, CBS, CCDC126, CCDC60, CCDC71L, CCL20, CCND1, CCND2, CCR7, CCR9, CCT3, CCT5, CCT8, CD19, CD59, CD9, CDC26, CDC7, CDCA5, CDCA7, CDH2, CDKN3, CENATAC, CENPU, CEP170B, CEP55, CETN2, CFAP298, CFB, CFD, CGRRF1, CHD4, CHMP7, CIDEC, CISD1, CLDN3, CNOT8, COA8, COL9A2, COLGALT1, COPZ2, COX11, COX6A1, CPAP, CPEB2, CPNE9, CPT2, CRAT, CREB3L1, CRHBP, CRYBA4, CSGALNACT1, CSRNP2, CST6, CTNND1, CWF19L1, CXCL2, CXCR5, CYB561A3, CYC1, CYP19A1, CYP1A1, CYP26B1, CYP4F11, CYTH3, DAP3, DCAF4, DCAF7, DCXR, DDIT4, DDX18, DEAF1, DEFB135, DENND2B, DGKH, DHRS1, DIO1, DIO3, DLG5, DNAJB1, DNAJB6, DNAJC7, DOK4, DPYSL2, DRAP1, DRC9, DRD3, DST, DVL1, DYNC1H1, DYNC1LI2, E2F6, EAF2, ECRG4, EDEM3, EDN1, EEF1D, EFEMP1, EFNB1, EHD1, EIF3B, EIF4G3, ELF2, ELMO2, ELOVL5, ELOVL6, ENPP4, ENSA, EPAS1, EPB41, EPB41L3, EPB41L4B, EPHA2, EPHX1, EPS8, ERGIC1, ERI3, ESM1, ESR1, ETAA1, ETV5, EVL, EXOC5, EZH2, F10, F2, F2R, FAAH, FABP5, FADD, FAM111A, FAM168A, FAM91A1, FBL, FBN1, FBXL2, FCER1G, FDX1, FERMT2, FGFBP3, FGFR1, FHL1, FKBP1A, FMO4, FRMD5, FYB1, FYN, FZD2, FZD8, G2E3, GABRB3, GALNS, GAS1, GBX1, GCLM, GEM, GFUS, GGCT, GLMP, GMFG, GMNN, GNB1, GOLGA4, GOLPH3, GON4L, GOT1, GPC4, GPI, GPX1, GRB14, GRIA1, GRK6, GRM8, GRSF1, GSK3A, GSTA3, GTSE1, H3C7, H4C2, HADHB, HAND2, HARS1, HCCS, HDAC1, HDHD5, HIPK1, HIRA, HLA-E, HMMR, HNF4A, HNMT, HNRNPAB, HNRNPD, HNRNPU, HOOK2, HOXB3, HOXB8, HOXB9, HRAS, HSP90AB1, HSPA1B, HTR2B, IFIT1, IFIT3, IFITM1, IFT27, IGF1, IGF1R, IGFBP6, IGFBP7, IL13RA1, IL27RA, IL6ST, ILF2, IMP3, IMPA1, ING3, INHBB, INSM1, IPO7, IRF9, IRX1, IRX3, ITM2B, ITPA, JADE1, JAK1, JARID2, JAZF1, JUNB, KAT6B, KCND3, KCNJ2, KCNK2, KCNK3, KCNS3, KIAA2013, KIF4A, KIF5B, KIR2DL2, KNG1, KNL1, KTN1, LAMB2, LAMP2, LAT2, LDB2, LHFPL2, LILRB3, LMO7, LPAR6, LRCH1, LRG1, LRRC8E, LSR, LTBP1, LTBP2, LY86, LYPLAL1, MAD2L2, MAF1, MAGED1, MALL, MAP3K2, MAP4K4, MAPK13, MAPK3, MAPT, MC2R, MC5R, MCF2L, MDH1, MDN1, MED1, MED12, MED26, MEOX2, MFAP2, MGST2, MICOS13, MIDN, MIS18BP1, MKI67, MMD, MN1, MPHOSPH6, MPRIP, MPZL1, MRC2, MRPS24, MSH2, MSH6, MSL2, MSLN, MT1H, MTCH1, MTCL1, MTHFD1, MTHFD1L, MXD1, MYADM, MYH1, MYOZ3, NAB2, NANOS3, NAV1, NCAPG2, NCOA7, NDE1, NDN, NDUFAF7, NDUFS6, NECAB1, NECAP1, NEK2, NEMP1, NEUROG3, NF2, NFIA, NICOL1, NKG7, NME4, NME7, NNAT, NQO1, NR2C2AP, NR4A2, NRAS, NREP, NRG1, NRG4, NT5C3B, NUF2, NUP155, NUP62CL, NUP93, OAS1, OLR1, ONECUT3, OR10H5, OR4D6, OR4Q3, OSGEPL1, OSTF1, OTX2, OXLD1, P2RX4, PABPC4L, PAGR1, PARP3, PBK, PBRM1, PBXIP1, PCNX4, PCOLCE, PDCD4, PDE7B, PDHX, PDK1, PDPN, PELI1, PELO, PFDN5, PFKL, PGBD1, PGM2L1, PGM5, PGRMC1, PHLDA2, PI3, PIERCE1, PIGX, PIK3R2, PLAC1, PLAUR, PLCB4, PLD2, PLEC, PLEK2, PLEKHF1, PLGRKT, PLXND1, PNPLA3, PNPLA6, POLR3K, POSTN, PPARA, PPAT, PPFIA2, PPM1K, PPP1R16B, PPP2R2A, PPP2R3A, PPP3CA, PPP4R3A, PRDX3, PRKACB, PRODH, PRPS2, PRRX1, PRXL2B, PSMC6, PTBP3, PTGS1, PTPRD, PTPRE, PTPRF, PTRH2, PTX3, PVALB, PXDN, PXN, PYGO1, RAB27A, RAB5B, RAB6A, RABEP2, RAD18, RAP2A, RAPGEF2, RASGRF1, RASGRF2, RASGRP2, RBBP6, RBM6, RBMS1, RCAN1, RCC1, RECQL, REEP5, REPIN1, RFX7, RHOG, RIOK3, RND3, RNF130, RNF144B, RNF186, RNF25, RORA, RPL26, RPL28, RPL29, RPL36A, RPL39L, RPL7, RPL7A, RPS25, RPS6KA1, RREB1, RRM1, RSF1, RSPRY1, RTCB, RUNX1, S100A11, S100A13, S100A9, SAMD4A, SAR1A, SCAF11, SCD, SDC2, SEL1L3, SELENOW, SEMA4B, SEMA7A, SEPTIN9, SERBP1, SERINC2, SERPINB6, SESN2, SFRP1, SFXN3, SHCBP1, SHOX2, SHROOM3, SHTN1, SIAH2, SIVA1, SLC11A2, SLC12A2, SLC12A8, SLC16A1, SLC18B1, SLC20A1, SLC20A2, SLC25A31, SLC39A6, SLC40A1, SLC66A3, SLC6A6, SLCO4C1, SMAD1, SMAD5, SMC2, SMIM15, SMURF2, SNRPD1, SNX12, SOD3, SOS2, SP140L, SPART, SPAST, SPATS2L, SPN, SRSF2, SSR1, SSU72, ST8SIA4, STARD10, STRA6, STXBP1, SUGCT, SYCP2, SYF2, SYPL1, TACC1, TAF1D, TAF9, TCN2, TDRP, TEX9, TFRC, TGM2, THAP12, THBS1, TK1, TKFC, TM4SF1, TM4SF18, TMC6, TMEFF2, TMEM130, TMEM169, TMEM33, TMEM42, TMEM54, TMEM65, TMPRSS3, TNFSF10, TOB2, TOM1L1, TOP1, TP53BP2, TP53INP2, TPM3, TRAIP, TRHR, TRIM13, TRIM33, TRIM36, TRIM72, TSFM, TSLIG2, TSPAN4, TSPAN6, TSPO, TUBB4B, TUFT1, TXLNG, UBA52, UBE2D1, UBE2D2, UBE2U, UCK2, UHRF1, ULK1, UNC13C, UNC5A, UPK2, UPP1, UTP18, VAMP2, VEGFA, VEGFD, WAC, WARS1, WDR1, WDR59, WNT10B, XPA, YBX1, ZFAND1, ZFYVE21, ZMAT3, ZMYND19, ZNF106, ZNF3, ZNF302, ZNF366, ZNF384, ZNF395, ZNHIT3, ZYG11B

Column: 1476-4598-12-70-S6.xlsx-c2_all_v3_1_symbols_7ARACNE_FAe-Unnamed_157
Genes (661): AAK1, ABCD3, ABHD14A, ACADVL, ACBD3, ACOT4, ACSL1, ADA2, ADAM19, ADARB1, ADGB, ADGRB2, AGL, AKR1B10, AKT1, ALDH1A3, ALOX12, ALOX5, ANGPT1, ANKRD35, ANXA1, AP2M1, APLF, APOB, APOBEC3B, APOD, APOL6, ARC, ARFGEF1, ARFIP2, ARHGAP11A, ARHGAP5, ARHGDIA, ARHGEF10, ARHGEF18, ARID5B, ARMC9, ARSB, ARSH, ARVCF, ASAH2B, ASCC3, ASXL2, ATF3, ATP10D, ATP1B1, ATP8A1, ATXN3, AURKAIP1, B4GALT1, BAIAP3, BAMBI, BARD1, BCL11A, BIN1, BIRC3, BLNK, BMERB1, BNC1, BNIP3L, BRAT1, C12orf75, C1orf115, C9orf85, CACNG2, CALM3, CALR, CAPG, CAPZA2, CAV1, CCDC74B, CCL21, CCNB1, CCNC, CCND3, CCNG2, CCT7, CD36, CD3G, CD58, CD63, CD68, CDC25C, CDC45, CDK2AP2, CDK7, CDS2, CDYL, CEBPB, CEMIP, CENPF, CENPN, CENPT, CENPU, CENPV, CEP15, CEP85, CFL1, CFLAR, CGN, CHCHD5, CHEK1, CHIA, CHRM5, CHST7, CKAP2, CLDN1, CLDN11, CLDN2, CLEC1B, CNFN, CNOT7, COL5A1, COL5A2, COL7A1, COL8A1, CORO1B, COX7A1, CPB2, CPSF6, CREM, CRIP1, CRIP2, CSF2, CSPG5, CSTA, CTAG2, CTCF, CTDSP1, CTNNBL1, CTSC, CUL9, CXCL1, CXCL10, CXCL2, CXCL8, CYB561, CYB5A, CYBA, CYFIP2, CYP19A1, CYP1B1, DACH1, DAPK1, DAPK2, DCBLD2, DCLRE1C, DDIT3, DDR1, DDX1, DENND3, DEPTOR, DERL1, DGKQ, DHX8, DIRAS2, DNA2, DNAH11, DPPA2, DPT, DRD5, DST, DTYMK, DUSP5, DUSP6, DYNC1I1, DYRK3, E2F6, EAF2, EDC4, EGR3, EHD3, EI24, EIF2AK4, EIF4A3, EIF5A, EML2, EN2, ENO2, EPHA3, EPRS1, ERAP1, ERP29, ESCO1, ETS2, EXPH5, EYA4, F10, F2R, F7, FABP1, FADS3, FAM124A, FAS, FBN1, FCGR2B, FERMT2, FGF20, FGFR1, FIBP, FOXJ3, FOXO1, FPR1, FTSJ1, FTSJ3, GADD45B, GASK1B, GATA1, GATA2, GCH1, GDF15, GDPD3, GH1, GINS1, GLCE, GLO1, GLOD4, GLUL, GMPPA, GNAQ, GNAZ, GNB2, GPC2, GPC3, GRB10, GRB14, GREB1, GRN, GRWD1, GSE1, GSK3B, GSTT1, GUCY1A1, GXYLT2, GYG1, GYG2, H2AC18, H2AX, H2BC13, H2BC5, H4C2, H4C3, HADH, HAUS1, HDAC2, HDGF, HGFAC, HHIP, HK1, HMBS, HMGCS2, HNRNPD, HOXB9, HRAS, HS3ST3B1, HSD17B2, HSP90AB1, HSPA1L, HSPA8, HSPB6, HSPE1, HYAL1, ID3, IFI16, IGFBP5, IGLL1, IL6R, IL7R, IMPACT, INSIG2, ITGA5, ITPR1, ITPR3, KALRN, KANSL2, KCNH3, KCNK6, KCNMB1, KCNN4, KCTD14, KIF22, KIFAP3, KIN, KISS1, KLF13, KLF3, KLK10, KNL1, KPNB1, KREMEN1, KRT17, KRT7, KTN1, LAIR1, LAMP5, LARP6, LASP1, LAT2, LBH, LBR, LDAH, LDB1, LIMCH1, LRIG2, LTBP4, MAFB, MAGEA3, MAN2C1, MAP2, MAPK7, MAST3, MC3R, MCMDC2, MCUB, MED27, MED7, METTL13, METTL21A, MFAP1, MFN2, MGP, MGST1, MICAL2, MID2, MKKS, MME, MMP12, MOGAT2, MPP3, MPV17, MRPL12, MRPL42, MRPS17, MRPS18B, MRPS22, MRPS6, MSLN, MT1HL1, MTCL1, MTMR4, MUTYH, MXI1, MYB, MYO1C, NAV2, NBAS, NBPF1, NCOA3, NDC80, NDUFA8, NDUFB3, NDUFB9, NDUFS2, NEBL, NELL1, NEXN, NFKBIE, NGFR, NGLY1, NHP2, NLRP14, NME6, NME7, NQO1, NRAS, NRG3, NRP1, NUCKS1, NUDT1, NUP153, NUP214, NUP93, NUP98, OAS1, OAS2, OCIAD2, OGFOD2, OR2A4, OR2L13, OR5A1, OSR1, P2RX6, PALLD, PARVA, PAX4, PBX3, PCBP2, PCBP4, PCDH9, PDE2A, PDGFRA, PDK1, PDZK1IP1, PDZRN3, PEAR1, PER2, PEX1, PEX13, PGAP4, PHACTR1, PHF19, PHLDA2, PHTF2, PIAS4, PIGC, PIGM, PIK3R1, PIP4K2A, PLAG1, PLAGL1, PLCB4, PLEKHG5, PLK1, PLK4, PLXND1, PMP22, PNP, PNRC1, POLA1, POLR2H, POP5, PPARD, PPIG, PPM1A, PPP1R1C, PPP1R3D, PPP2R2A, PRADC1, PRCP, PRELP, PRKCA, PRKCQ, PRKD2, PRMT2, PROSER2, PRSS3, PRXL2B, PSMA1, PSMC3, PSMC5, PSME4, PTGS2, PTPRC, PTPRG, PTPRK, PVALB, QPCT, QPRT, RAB11A, RAB11FIP1, RAB17, RAB25, RAB27B, RAB32, RAB36, RAB4A, RABGAP1, RABL2B, RACGAP1, RAD18, RAF1, RALGAPA1, RAP1GAP2, RARRES1, RASGRF2, RASGRP3, RBBP4, RBM17, RBM43, RBMS3, RECK, RECQL4, RELA, RELN, RETREG3, REXO1, RGS2, RGS4, RHBDL3, RHOB, RHOBTB1, RHOG, RIN2, RNF180, RNF207, RNF213, RPL14, RPL31, RPL8, RPS21, RPS6KA2, RPS6KA5, RRAGD, RRP1B, RTN3, RTP3, S100A2, S100A6, S1PR3, SAMD3, SASH1, SAT1, SEC14L1, SEPTIN11, SEPTIN5, SERBP1, SERP1, SERPINB9, SERPINE2, SET, SETX, SFSWAP, SFTPA2, SFXN1, SGCB, SGCE, SGK1, SGO1, SH3RF3, SHBG, SIAE, SKIC3, SLAMF9, SLC1A1, SLC22A1, SLC22A15, SLC22A23, SLC2A3, SLC30A4, SLC35D1, SLC3A2, SLC44A4, SLC52A2, SLC6A7, SLC7A7, SLC9A3, SLIT2, SLITRK2, SMAD4, SNAPC1, SNRNP27, SNX17, SNX27, SNX4, SOD1, SOX4, SPARC, SPP1, SPTBN4, SPTLC2, SQOR, SRM, SRPX2, SRSF11, SSR4, ST14, STK17A, STOM, STRN3, STX5, SUCO, SULT1A1, SULT2B1, SUMO3, SUSD4, SYN1, SYNCRIP, SYNGR1, SYTL4, TAF10, TBC1D22A, TBL1XR1, TBX3, TCF3, TENT5A, TEX19, TFEB, TFG, TGFB1, TGFBI, TGFBR1, THEMIS2, TIE1, TIMM9, TLE1, TM7SF2, TM9SF3, TMCC2, TMEM154, TMEM184B, TMEM242, TMLHE, TMT1A, TMTC4, TNFRSF11A, TNFRSF13B, TNFSF15, TNFSF9, TNP2, TNS3, TOMM70, TOP2A, TOX3, TPST2, TRAK1, TRAP1, TRAPPC5, TRIM33, TRIO, TSC22D4, TSHZ1, TSPAN15, TSPAN7, TTC3, TTN, TUBB, TUBB2A, TUBB2B, TYMS, TYRO3, TYROBP, U2AF1, UBA1, UBE2C, UBE2D3, UBQLN1, UGT2B4, UPK1A, USP33, USP36, USP7, VANGL2, VARS1, VASN, VBP1, VEGFD, VHLL, VRK1, VSX1, WDR46, WIPI2, WNT7B, WRN, XBP1, XPC, XPO1, YTHDF2, ZBTB10, ZBTB18, ZBTB41, ZC3H3, ZFP36, ZMYND11, ZNF181, ZNF20, ZNF34, ZNF43, ZNF461, ZNF552, ZNF711, ZNF766

Column: 1476-4598-12-70-S6.xlsx-c2_all_v3_1_symbols_7ARACNE_FAe-Unnamed_158
Genes (670): AAMDC, AAMP, ABCB9, ABCC4, ABCG1, ABLIM2, ABRACL, ACAD8, ACOX1, ACTN3, ADA, ADAM28, ADAMDEC1, ADAMTSL4, ADCY7, ADD2, ADH4, ADIPOR1, ADORA3, ADPGK, ADRA1B, AFF1, AFG2A, AGAP1, AGT, AHCTF1, AHNAK2, ALDH2, ALDOB, AMACR, ANGPT1, ANKIB1, ANKRD10, ANKRD16, ANXA11, ANXA4, AP1M2, AP3S1, APOC1, ARHGAP12, ARHGAP19, ARHGAP32, ARHGEF6, ARID5B, ARL6IP1, ART4, ASXL1, ATP1A1, ATP1B1, ATP1B3, ATP2A3, ATP5MF, AURKA, B3GALT4, B4GALT2, BAK1, BCAR3, BCL2, BCL2L11, BEX3, BIVM, BLNK, BRAF, BTG1, BTG3, BTN2A1, BUB3, C1QC, C1S, C1orf21, C2CD5, C4BPA, C8A, CABCOCO1, CALCR, CAMKK1, CAP2, CAPN13, CAPNS1, CAVIN1, CBL, CCDC181, CCDC22, CCL25, CCN4, CCND2, CCR1, CCR5, CD19, CD27, CD2AP, CD36, CD38, CD47, CD58, CD68, CD79A, CDC14A, CDC5L, CDC6, CDCP1, CDK17, CDK2, CDKN1A, CEBPD, CENPN, CEP19, CER1, CERS4, CES3, CFAP44, CFAP97, CFHR2, CHAF1A, CHAT, CHML, CHST11, CIRBP, CKAP2L, CLDN11, CLDN3, CLEC2B, CLIP2, CLOCK, COA1, COL15A1, COL18A1, COL1A2, COL23A1, COLEC12, CRABP1, CRABP2, CREB3L2, CREM, CRIP1, CRLS1, CSHL1, CSN3, CTBP2, CTSZ, CTTN, CXCL2, CXCL8, CYB5R1, CYB5R2, CYBA, CYP2A7, CYP2J2, DDAH1, DDIT4L, DDX23, DGCR2, DHX38, DLC1, DLGAP5, DLX2, DNAJA1, DNAJC1, DOK5, DONSON, DSC3, DTYMK, DUSP22, DUSP3, DYNC1I2, E2F5, ECRG4, ECT2, EDIL3, EEF1D, EEF1E1, EFHD2, EGR2, EGR3, EHD4, EIF2AK2, EIF4E2, EIF4EBP1, EIF5, ELF3, ELL2, EME1, EMP1, ENG, ENOPH1, ENPP2, EPCAM, EPHA5, EPHX1, ERC1, EXOC3, EXOC7, EXOSC8, EZH2, FADS1, FAT1, FBL, FCER2, FCGR2B, FGF1, FGF6, FHOD3, FIGNL1, FIMP1, FKBP5, FNDC3B, FOXC1, FOXD4L1, FOXN3, FXN, G3BP1, GABPA, GADD45G, GALM, GAMT, GATA2, GATD1, GCAT, GCDH, GCGR, GDE1, GH2, GIMAP6, GINS2, GINS3, GLI1, GNPAT, GNRHR, GPC6, GPR19, GRAMD2B, GRHL3, GSAP, GTPBP4, GUCY1A1, H2AC16, H2BC15, H2BC21, H4C3, HAPLN1, HARS2, HAUS8, HBD, HEBP1, HEXA, HEY1, HGF, HHEX, HIC2, HK2, HLA-DPB1, HMGN4, HMMR, HMOX1, HNRNPC, HNRNPR, HOXB2, HOXB8, HOXC6, HSPA14, HSPD1, HUWE1, HYOU1, ICOS, IDH3A, IDH3G, IDS, IFI44, IFT20, IFT74, IGF1R, IGF2, IL1B, IL1R1, IL1RAP, IL25, IL4R, IL6, IMPA2, INAVA, INSIG2, IPCEF1, IRF8, IRS1, IRX3, ISCU, ISG20, ITGB5, ITSN2, JMY, JPH4, KBTBD2, KCNK1, KCNN1, KCNT1, KDELR2, KHK, KIF2C, KIF3C, KISS1, KLF6, KLHDC4, KNTC1, KRAS, KRR1, KRT17, LACC1, LAGE3, LAMB1, LAP3, LDHB, LDLR, LGALS3, LGALS3BP, LIG3, LILRB2, LIPT1, LPCAT4, LPL, LRATD2, LRP1, LRP6, LRRC8C, LTA4H, LY6D, LYSMD2, MACC1, MACROH2A2, MAFF, MAGEB4, MAOA, MAP3K7, MAPK8, MARCHF8, MARCKS, MC4R, MCAM, MCEMP1, MCF2L, MCM2, MECOM, MED7, MEGF9, MEOX2, MFN2, MGARP, MGST1, MIMS2, MIS12, MIS18A, MKI67, MORC4, MPHOSPH9, MRC2, MREG, MRPL58, MRPS12, MRPS34, MST1, MT2A, MTBP, MTHFD2, MTMR14, MTMR2, MTURN, MVD, MXD4, MYBL1, MYCN, MYF5, MYH3, MYL2, MYL6, NBEA, NCF1, NCKIPSD, NDRG1, NDUFB7, NDUFS5, NEMF, NETO2, NFKB1, NFKBID, NIBAN1, NID1, NIPAL3, NKAIN1, NKX2-1, NKX2-4, NOAZFP, NPTX2, NR1H4, NRG1, NRN1, NSMAF, NT5C, NTN4, NUDT3, NUF2, NUP107, NUP35, NUP58, NUP62, NUPR1, NUSAP1, NYNRIN, OAS3, OGT, OLFML2B, OLFML3, OLIG2, OR14A16, OR5D13, OR6X1, OR7D2, OSBPL8, P4HA1, P4HB, PAFAH1B1, PAK5, PAX1, PAX3, PAX6, PBXIP1, PCDH9, PCDHB15, PCF11, PCLAF, PDCD4, PDGFRB, PDK3, PDLIM1, PDXK, PDZRN3, PEX11B, PFAS, PFKM, PGBD4, PGM2L1, PHF19, PHF2, PHF7, PIK3C2B, PIR, PLAU, PLEK2, PLEKHA5, PLEKHO2, PLK1, PLLP, PLOD1, PLOD2, PMAIP1, PMEPA1, PNRC1, POLR2H, PON3, POPDC1, POTEA, POU2F1, PPARG, PPM1E, PPP1R15A, PPP1R2, PPP3R1, PRC1, PRKACB, PRKCD, PRKD3, PRPF19, PRPF38A, PRPF38B, PRPF4, PRPF40A, PRRC2C, PRRG4, PRSS23, PSAP, PSAT1, PSMD3, PTBP2, PTDSS2, PTPN2, PTPRC, PTPRE, PTTG1, PYGB, QKI, RAD1, RAD51C, RAMP2, RAPGEF1, RBIS, RBM38, RCBTB2, RCC2, RCN1, REEP6, RELA, RET, RFC4, RHAG, RIDA, RIPK2, RIPK3, RIPPLY3, RMI2, RNASE1, RNF213, RNF24, RPL22, RPL32, RPL7, RPL8, RPL9, RPS27L, RPS6KA3, RPS8, RRM1, RRP12, RRS1, RSRC2, RUNX2, SCNM1, SCNN1B, SELENOP, SEMA4D, SEMA5A, SENP7, SERPINA5, SERPINB13, SEZ6L2, SF3A1, SFRP2, SGPL1, SH3BP2, SHISA6, SHLD2, SHROOM3, SIGIRR, SLAMF7, SLC11A2, SLC16A1, SLC16A3, SLC18A2, SLC1A5, SLC25A44, SLC38A10, SLC4A4, SLC6A9, SLC7A5, SLC8A2, SLFN5, SMARCD1, SMOC2, SNW1, SOS1, SOS2, SOX12, SOX18, SOX5, SOX6, SP1, SPAG5, SPINK1, SPP1, SRF, SRM, SRP72, SRPK2, SRSF1, SRSF11, SRSF3, SSNA1, SSR1, SSR4, SST, ST6GAL1, ST8SIA2, ST8SIA6, STAMBP, STAMBPL1, STX1A, SYN2, SYNDIG1, SYTL2, TAF11, TBC1D15, TEDC1, TFF3, TFG, TFPI, TGFBR2, THBS1, THRAP3, THYN1, TLE4, TLL1, TLR1, TMC8, TMCO1, TMEM126A, TMEM129, TMEM141, TMOD1, TNFRSF1A, TNFSF4, TNIP2, TNS4, TOMM34, TOMM70, TOPBP1, TRAFD1, TRIB1, TRIP11, TRIP4, TRMT2B, TRPC3, TSN, TSPO, TTC21B, TTC23L, TUBB2B, TUBG2, TUBGCP5, TUFM, TULP3, TXN2, TYMS, UBE2E1, UBE2I, UBE2J1, UBE2J2, UBE2M, UBE2V1, UBQLN2, UGT2B28, UPP1, UQCC5, URGCP, USP9X, UTF1, UTP15, UVRAG, VAMP7, VAPB, WASF1, WASHC4, WDFY2, WDR4, WFDC1, WIZ, WTIP, XK, XPNPEP3, YWHAH, ZBTB20, ZC3H14, ZDHHC24, ZEB1, ZFHX4, ZFP36L1, ZIC1, ZNF148, ZNF30, ZNF318, ZNF621, ZNF654, ZNF841, ZSCAN1
